Paper: PMC11927139
Source: Rummagene, which extracts columns of genes from supplementary tables. Genes are given as human symbols even where the study used another organism, and not in the table's order.

Column: 12864_2025_Article_11473.nxml-Table_2-Gene
Genes (37): AGR2, APOE, APP, ARL8B, CAPG, CCT8, CD38, CLSTN1, CPVL, DEFA3, ECM1, ELSPBP1, GAPDHS, GC, GSTM2, HSP90AA1, HSP90AB1, HSP90B1, HSPA1B, HSPA2, HYOU1, IPO5, ITLN1, MXRA5, PNP, PSMA6, PTPA, RAN, RPS5, RSRC2, RUVBL1, S100A8, S100A9, SPINK2, TFF3, TWSG1, UGP2
